Gene lists read by software from the paper's tables and supplementary files (Rummagene). Names were converted to human gene symbols, whatever the organism studied; row order is not kept.

Genes (6): NF1 RET SDHB SDHC SDHD VHL
Column: mmc1.xlsx-SupTable6_IHC_studies-Gene
Caption: Supplemental Tables 1-8

Paper: PMC8759765
